Paper: PMC7851123
Source: Rummagene, which extracts columns of genes from supplementary tables. Genes are given as human symbols even where the study used another organism, and not in the table's order.

Column: 41416_2020_Article_1114.nxml--Gene
Caption: that involve DDR genes in prostate cancer has been recognised over the past 5 years.8–**1**  Prevalence of DDR alterations in localised and advanced prostate cancerBRCA2BRCA1ATMCHEK2CDK12PALB2RAD51CRAD51DFANCD2MLH1aMSH2aMSH6a
Genes (9): ATM, BRCA1, BRCA2, CDK12, CHEK2, FANCD2, PALB2, RAD51C, RAD51D
